Paper: PMC6186492
Source: Rummagene, which extracts columns of genes from supplementary tables. Genes are given as human symbols even where the study used another organism, and not in the table's order.

Column: v1.xml-Table_1-Protein
Genes (10): MDM2, NEDD4, RNF6, SIAH2, SPOP, USP10, USP12, USP14, USP26, USP7
